Paper: PMC11475001
Gene lists read by software from the paper's tables and supplementary files (Rummagene). Names were converted to human gene symbols, whatever the organism studied; row order is not kept.

Column: JBS-41-52575.nxml-TABLE_1-Overlapped_Gene
Genes (14): COCH DAB2IP ELSPBP1 EPS8L1 GOLPH3L INPP5D LHFPL6 PCTP RBMS3 RIMBP2 RNF180 TAFA1 TMC7 TSPAN11
